Paper: PMC6060209
Source: Rummagene, which extracts columns of genes from supplementary tables. Genes are given as human symbols even where the study used another organism, and not in the table's order.

Column: 12264_2018_Article_260.nxml--Decomposition_label
Caption: Table **2**  Division to frequency levels for wavelet decompositionD9D8D7D6D5D4D3D2D1
Genes (6): ACKR2, CENPX, DIO2, DIO3, MAB21L3, UBA7
